Paper: PMC11754618 (part 2 of 4)
Source: Rummagene, which extracts columns of genes from supplementary tables. Genes are given as human symbols even where the study used another organism, and not in the table's order.

Column: 41467_2025_56336_MOESM5_ESM.xlsx-Data_S3-Unnamed_2
Genes (2358): AAAS, AAMP, AAR2, AARS1, AARS2, AASDHPPT, ABCB10, ABCB6, ABCB7, ABCC1, ABCC4, ABCD3, ABCE1, ABCF1, ABCF2, ABCF3, ABHD10, ABHD14B, ABHD16A, ABRAXAS2, ACACA, ACAD11, ACADM, ACAP2, ACAT1, ACBD3, ACIN1, ACLY, ACO1, ACO2, ACOT1, ACOT13, ACOT7, ACOT8, ACOT9, ACSL3, ACSL4, ACTA1, ACTB, ACTN1, ACTR1A, ACTR2, ACTR3, ACTR6, ACTR8, ADAM9, ADAR, ADD1, ADD3, ADGRL2, ADH5, ADISSP, ADK, ADNP, ADPGK, ADRM1, ADSS2, AEBP2, AFG3L2, AGK, AGO2, AGPAT3, AGPAT4, AGPS, AGTPBP1, AGTRAP, AHCY, AHCYL1, AHNAK, AHSA1, AIDA, AIFM1, AIMP1, AIMP2, AK2, AKAP1, AKR1B1, AKTIP, ALB, ALDH18A1, ALDH1A2, ALDH1B1, ALDH1L2, ALDH5A1, ALDH6A1, ALDH9A1, ALDOA, ALG1, ALG10, ALG12, ALG3, ALG5, ALG6, ALG8, ALKBH5, ALYREF, AMFR, AMMECR1, AMPD2, AMZ2, ANAPC1, ANAPC4, ANKFY1, ANKHD1, ANKRD28, ANKRD52, ANLN, ANP32A, ANP32B, ANP32E, ANXA2, ANXA6, AP1B1, AP1G1, AP1M1, AP1S1, AP1S2, AP2A1, AP2A2, AP2B1, AP2M1, AP2S1, AP3B1, AP3D1, AP3M1, AP3S1, APAF1, APEX1, APH1A, APOBEC3C, APOC3, APPL1, APRT, AQR, ARAF, ARCN1, ARF1, ARF4, ARF5, ARF6, ARFGAP2, ARFGEF2, ARG1, ARGLU1, ARHGDIA, ARHGEF1, ARHGEF2, ARHGEF26, ARIH1, ARIH2, ARL1, ARL6IP1, ARL6IP4, ARL6IP5, ARL8A, ARL8B, ARNT, ARPC1A, ARPC1B, ARPC2, ARPC4, ARRB1, ARRB2, ASB7, ASCC3, ASH2L, ASNS, ASNSD1, ASPH, ASPRV1, ATAD3A, ATAD3B, ATG13, ATG2B, ATG7, ATG9A, ATIC, ATP11B, ATP11C, ATP13A1, ATP1A1, ATP1B3, ATP2A2, ATP2B1, ATP2B4, ATP5F1A, ATP5F1B, ATP5F1C, ATP5MC1, ATP5ME, ATP5MF, ATP5MG, ATP5MK, ATP5PB, ATP6V0A1, ATP6V0C, ATP6V1A, ATP6V1B2, ATP6V1H, ATP7A, ATP7B, ATPAF1, ATR, ATXN2, ATXN3, ATXN7L3B, AUP1, AURKAIP1, B2M, B3GNT6, BANF1, BAP1, BCAP31, BCCIP, BCLAF1, BCR, BCS1L, BDH2, BET1, BIRC6, BLM, BLVRA, BMI1, BNIP1, BOLA2B, BOP1, BPNT1, BPNT2, BPTF, BRCC3, BRD2, BRIP1, BRIX1, BSG, BTAF1, BTF3, BTRC, BUB1B, BUB3, BUD23, C11orf98, C1QBP, C6orf120, CA2, CA8, CACYBP, CAD, CALR, CALU, CAMK2D, CAMK2G, CAND1, CANX, CAP1, CAPN1, CAPN2, CAPN7, CAPZA1, CAPZA2, CAPZB, CARM1, CARS1, CASP14, CASTOR2, CBR1, CBS, CC2D1A, CCAR2, CCDC137, CCDC25, CCDC47, CCDC8, CCDC86, CCNL2, CCT2, CCT3, CCT4, CCT5, CCT6A, CCT7, CCT8, CDC20, CDC27, CDC40, CDC42, CDC42BPA, CDC45, CDC5L, CDC7, CDC73, CDIPT, CDK1, CDK12, CDK4, CDK5, CDK5RAP1, CDK6, CDKAL1, CDS2, CELF1, CENPM, CEP170, CERS1, CERS2, CERS6, CERT1, CFAP20, CFL1, CHAF1B, CHD1, CHD3, CHD4, CHD9, CHDH, CHEK1, CHERP, CHLSN, CHORDC1, CHTOP, CIAO1, CIAO2B, CIP2A, CISD1, CKB, CLGN, CLIC4, CLINT1, CLN6, CLNS1A, CLP1, CLPTM1, CLPTM1L, CLPX, CLTC, CLTCL1, CLUH, CMAS, CMPK1, CMTR1, CNBP, CNDP2, CNIH4, CNOT1, CNOT6, CNP, COASY, COLGALT1, COMMD4, COPA, COPB1, COPB2, COPE, COPG1, COPG2, COPS5, COPS6, COPZ1, COQ8A, CORO1C, CORO7, COTL1, COX11, COX15, COX20, COX4I1, COX5B, COX6A1, COX7A2, COXFA4, CPNE1, CPNE3, CPSF1, CPSF3, CPSF4, CPSF6, CPT1A, CPT2, CPVL, CRAT, CRLF3, CRNKL1, CROCC, CRYBG3, CS, CSDE1, CSE1L, CSK, CSNK1A1, CSNK1D, CSNK2A1, CSNK2A2, CSNK2B, CSRP2, CSTA, CSTB, CTBP2, CTNNB1, CTPS1, CTR9, CTSA, CUL1, CUL2, CUL3, CUL4B, CUL5, CWF19L1, CYB5A, CYB5R1, CYB5R3, CYC1, CYCS, CYFIP1, CYFIP2, CYLD, CYP51A1, DAD1, DARS1, DARS2, DAZAP1, DBR1, DCAF1, DCAF11, DCAF7, DCAF8, DCAKD, DCD, DCP1A, DCPH1, DCTN1, DCTN4, DCXR, DDB1, DDI2, DDOST, DDX1, DDX17, DDX18, DDX19A, DDX20, DDX21, DDX23, DDX24, DDX28, DDX39A, DDX39B, DDX3X, DDX46, DDX47, DDX5, DDX50, DDX54, DDX56, DDX6, DEGS1, DENND11, DERL1, DERL2, DET1, DGKE, DGKZ, DHCR24, DHCR7, DHFR, DHRS7B, DHX15, DHX16, DHX29, DHX30, DHX36, DHX37, DHX40, DHX57, DHX8, DHX9, DIAPH1, DICER1, DIDO1, DIMT1, DIP2A, DIP2B, DIS3, DKC1, DLAT, DLD, DLST, DMXL1, DMXL2, DNA2, DNAAF5, DNAJA1, DNAJA2, DNAJA3, DNAJB11, DNAJB6, DNAJC10, DNAJC11, DNAJC16, DNM1L, DNM2, DNMT1, DNPH1, DOCK7, DPAGT1, DPCD, DPH5, DPM1, DPP3, DPP9, DRG1, DRG2, DSC1, DSG1, DSP, DSTN, DTWD2, DUS3L, DVL2, DYNC1H1, DYNC1I2, DYNC1LI1, DYNLL1, DYNLRB2, DYNLT1, DYNLT3, DZIP3, EAPP, EBNA1BP2, ECD, ECPAS, EDC4, EED, EEF1A1, EEF1A2, EEF1AKMT4, EEF1B2, EEF1D, EEF1E1, EEF1G, EEF2, EEFSEC, EFTUD2, EGLN1, EHMT1, EI24, EIF1AX, EIF2A, EIF2AK2, EIF2AK4, EIF2B4, EIF2B5, EIF2S1, EIF2S2, EIF2S3, EIF3A, EIF3B, EIF3CL, EIF3D, EIF3F, EIF3G, EIF3H, EIF3I, EIF3L, EIF3M, EIF4A1, EIF4A2, EIF4A3, EIF4E, EIF4G1, EIF4G2, EIF5A, EIF5B, ELAC2, ELAVL1, ELMOD2, ELOB, ELOC, ELOVL1, ELOVL2, ELOVL4, ELOVL6, ELOVL7, ELP1, ELP3, EMC1, EMC3, EMC4, EMC7, EMC8, EMD, EMG1, EML4, ENAH, ENGASE, ENOPH1, EPB41, EPB41L2, EPB41L3, EPB41L5, EPPK1, EPRS1, ERAL1, ERCC3, ERCC6L, ERG28, ERGIC1, ERGIC2, ERGIC3, ERI3, ERLEC1, ERLIN2, ERO1A, ERVFC1, ESCO2, ESD, ESYT1, ESYT2, ETF1, ETFA, EWSR1, EXOC1, EXOC2, EXOC4, EXOSC1, EXOSC10, EXOSC7, EXOSC9, EZR, FADS1, FADS2, FAF1, FAF2, FAIM, FAM120A, FANCD2, FANCI, FAR1, FARP1, FARP2, FARS2, FARSA, FARSB, FASN, FASTKD2, FASTKD4, FASTKD5, FAU, FBL, FBLL1, FBXO22, FBXO3, FBXO7, FBXO9, FBXW11, FDPS, FEN1, FERMT2, FH, FHL1, FIG4, FIS1, FKBP1A, FKBP2, FKBP4, FKBP8, FLAD1, FLG2, FLII, FLNA, FLNB, FLOT1, FLOT2, FLVCR1, FMR1, FNDC3A, FOXK1, FPGT, FRA10AC1, FRG1, FSCN1, FSD1, FTO, FTSJ3, FUS, FXR1, FXR2, G3BP1, G3BP2, G6PC3, G6PD, GABARAPL1, GAK, GALK1, GALNT2, GALNT7, GAMT, GANAB, GAPDH, GAR1, GARS1, GART, GATB, GBE1, GBF1, GCDH, GCN1, GDI1, GDI2, GEMIN4, GEMIN5, GFM1, GFM2, GFPT1, GGA1, GGCX, GID4, GJA1, GLS, GLUD1, GMDS, GMPPA, GMPPB, GMPS, GNA13, GNAI3, GNAS, GNB1, GNB1L, GNB2, GNB4, GNE, GNL1, GNL2, GNL3, GNL3L, GNPAT, GOPC, GPAT3, GPAT4, GPATCH4, GPATCH8, GPHN, GPHRB, GPR107, GPR180, GRHPR, GRSF1, GRWD1, GSK3A, GSK3B, GSPT1, GSTCD, GSTM3, GSTO1, GSTP1, GTF2E2, GTF2H2, GTF2H3, GTF2I, GTF3C1, GTF3C2, GTF3C3, GTF3C4, GTF3C5, GTPBP1, GTPBP4, GTPBP6, GUF1, GYS1, H1-10, H1-2, H1-4, H2AZ2, H2BC18, H2BC21, H3-3B, H3C13, H4C16, HACD2, HACD3, HACL2, HADH, HADHA, HADHB, HARS1, HARS2, HASPIN, HAT1, HAUS6, HAX1, HBS1L, HCFC1, HDAC1, HDAC2, HDAC3, HDAC6, HDDC2, HDHD5, HDLBP, HEATR1, HEATR6, HECTD1, HECTD3, HELLS, HERC2, HERC4, HERC5, HIBCH, HIKESHI, HINT1, HINT2, HIRA, HK1, HK2, HLA-C, HLCS, HLTF, HM13, HMBS, HNRNPA0, HNRNPA1, HNRNPA2B1, HNRNPA3, HNRNPC, HNRNPD, HNRNPF, HNRNPH1, HNRNPK, HNRNPL, HNRNPLL, HNRNPM, HNRNPR, HNRNPU, HNRNPUL1, HPF1, HSD17B10, HSD17B11, HSD17B12, HSD17B4, HSD17B7, HSDL1, HSDL2, HSP90AA1, HSP90AB1, HSP90B1, HSPA14, HSPA1B, HSPA4, HSPA4L, HSPA5, HSPA8, HSPA9, HSPB1, HSPD1, HSPH1, HTATSF1, HTRA2, HTT, HUS1, HUWE1, HYOU1, IARS1, IARS2, ICMT, IDE, IDH1, IDH2, IDH3B, IDH3G, IDI1, IER3IP1, IFT172, IFT80, IGF2BP1, IGF2BP3, IGF2R, ILF2, ILF3, ILK, ILKAP, IMMT, INPP5K, INPPL1, INTS1, INTS11, INTS12, INTS13, INTS2, INTS4, INTS7, INTS8, INTS9, IPO11, IPO4, IPO5, IPO7, IPO8, IPO9, IQGAP1, IRS4, ISOC1, ITCH, ITFG2, ITPA, ITPR2, JAGN1, JAK1, JMJD6, JOSD2, JUP, KARS1, KBTBD8, KCNAB2, KCTD12, KCTD3, KDELR1, KDELR2, KDM1A, KDSR, KHDRBS1, KIF11, KIF16B, KIF1A, KIF1C, KIF21A, KIF2A, KIF4A, KIF4B, KIF5B, KIFBP, KLHDC4, KLHL11, KLHL25, KMT2D, KNOP1, KPLCE, KPNA1, KPNA2, KPNA4, KPNA5, KPNB1, KPRP, KRT1, KRT10, KRT13, KRT14, KRT16, KRT17, KRT2, KRT4, KRT5, KRT6A, KRT6B, KRT78, KRT9, KYAT3, L2HGDH, LAGE3, LAMP1, LAMTOR3, LAP3, LARP1, LARP7, LARS1, LARS2, LAS1L, LBR, LCLAT1, LDHA, LDHB, LGALS7B, LGMN, LIG1, LIG3, LIMS1, LLGL1, LLPH, LMAN1, LMAN2, LMAN2L, LMF2, LMNA, LMNB1, LOC102724023, LONP1, LPCAT3, LRATD2, LRBA, LRPPRC, LRRC14, LRRC40, LRRC47, LRRC59, LSG1, LSM12, LSM14A, LSM7, LTA4H, LTN1, LTV1, LUC7L, LUC7L2, LUC7L3, LYAR, LYPLAL1, LZTR1, M6PR, MAD2L1, MAF1, MAGED1, MAGED2, MAGOH, MAGT1, MAIP1, MAN1A2, MAP1B, MAP2K3, MAP2K7, MAP3K4, MAP4, MAP4K4, MAPRE2, MARK2, MARS1, MAT2A, MATR3, MBNL2, MBOAT2, MBOAT7, MCCC1, MCCC2, MCM2, MCM3, MCM4, MCM5, MCM6, MCM7, MCM9, MCMBP, MCTS1, MCU, MDC1, MDH2, MDN1, ME2, MED16, MED23, MEN1, MEPCE, MESD, METAP1, METRN, METTL13, METTL5, MGME1, MGST1, MGST2, MGST3, MIA3, MICAL3, MICOS13, MICU2, MID1, MINDY4, MIPEP, MKI67, MKLN1, MKRN2, MLEC, MLF2, MMS19, MMUT, MOGS, MON2, MORC2, MORC3, MOV10, MPC2, MPDU1, MPG, MPV17, MRE11, MRI1, MRPL13, MRPL15, MRPL16, MRPL19, MRPL2, MRPL21, MRPL22, MRPL23, MRPL24, MRPL27, MRPL3, MRPL30, MRPL37, MRPL38, MRPL39, MRPL4, MRPL41, MRPL42, MRPL45, MRPL48, MRPL51, MRPL55, MRPL57, MRPL9, MRPS10, MRPS11, MRPS12, MRPS15, MRPS16, MRPS17, MRPS2, MRPS21, MRPS24, MRPS26, MRPS27, MRPS30, MRPS34, MRPS5, MRPS7, MRPS9, MRTO4, MSH2, MSH3, MSH6, MSI2, MSMO1, MSN, MT-ATP6, MT-CO1, MT-CO2, MT-CO3, MT-CYB, MT-ND1, MT-ND2, MT-ND4, MT-ND5, MT-ND6, MTA1, MTA2, MTA3, MTCH1, MTCH2, MTDH, MTFP1, MTG1, MTG2, MTHFD1, MTHFD1L, MTMR1, MTOR, MTPAP, MTR, MTREX, MVD, MYBBP1A, MYCBP2, MYG1, MYH10, MYH9, MYO1B, MYO1D, MYO1E, MYO6, NAA10, NAA15, NAA35, NAA50, NACA, NACAD, NADK2, NAE1, NAMPT, NANS, NAP1L1, NAP1L4, NARS1, NASP, NAT10, NAT14, NBAS, NBN, NCAPD2, NCAPD3, NCAPG, NCAPG2, NCAPH, NCBP1, NCKAP1, NCLN, NDC1, NDUFA10, NDUFA13, NDUFA3, NDUFA6, NDUFA9, NDUFAF3, NDUFB10, NDUFB11, NDUFB4, NDUFS1, NDUFS2, NDUFS5, NDUFS7, NDUFV1, NECAP2, NEDD4L, NEK3, NEK4, NEK9, NEMF, NEMP1, NF1, NF2, NFKB1, NFXL1, NGLY1, NHLRC2, NIFK, NIPBL, NIPSNAP1, NISCH, NIT2, NKIRAS2, NKRF, NLE1, NMD3, NME2, NME4, NNT, NOA1, NOB1, NOC3L, NOC4L, NOD2, NOL11, NOL9, NOLC1, NOM1, NOMO2, NONO, NOP10, NOP14, NOP16, NOP2, NOP53, NOP56, NOP58, NOS1AP, NOSIP, NPC1, NPEPPS, NPLOC4, NPM1, NPM3, NRAS, NRDC, NSA2, NSDHL, NSF, NSUN2, NSUN5, NT5C2, NT5DC1, NT5DC2, NT5DC3, NUBP2, NUCLEOLIN, NUDC, NUDCD1, NUDT12, NUDT21, NUMA1, NUMB, NUP107, NUP133, NUP153, NUP155, NUP160, NUP188, NUP205, NUP210, NUP37, NUP62, NUP93, NXF1, NXN, OAT, OBI1, OCRL, ODR4, OGA, OGDH, OGFOD1, OLA1, ORC2, ORMDL1, OSBP, OSBPL11, OSBPL3, OSBPL8, OSBPL9, OSTC, OTUB1, OTUB2, OTUD1, OTUD3, OTUD4, OTUD5, OTUD6B, OTUD7A, OTUD7B, OXA1L, OXSR1, P3H1, P4HA1, PA2G4, PABPC1, PABPC4, PABPN1, PACS1, PAFAH1B1, PAICS, PAK1IP1, PAK4, PALD1, PALS2, PAN2, PANK4, PAPOLA, PAPOLG, PAPSS1, PARK7, PARN, PARP1, PARP2, PARS2, PATL1, PAXIP1, PBRM1, PC, PCBP1, PCBP2, PCCA, PCCB, PCID2, PCK2, PCMT1, PCNA, PCNP, PDCD11, PDCD2, PDE12, PDF, PDHA1, PDHB, PDIA4, PDIA6, PDLIM5, PDLIM7, PDPR, PDZD8, PES1, PEX3, PFAS, PFKL, PFKM, PFKP, PFN1, PFN2, PGAM1, PGAM5, PGD, PGK1, PGM1, PGM2, PGM3, PGRMC1, PGS1, PHB1, PHB2, PHF6, PHF8, PHGDH, PHKB, PI4KA, PIAS1, PIGK, PIGO, PIGT, PIGU, PIK3C2A, PIK3C3, PIK3R4, PIP, PISD, PITPNB, PITRM1, PKLR, PKM, PKN2, PLA2G4A, PLAA, PLCG1, PLK1, PLOD1, PLOD3, PLRG1, PLS3, PMPCA, PMPCB, PNN, PNP, PNPT1, POF1B, POGZ, POLA1, POLA2, POLD1, POLD2, POLD3, POLDIP2, POLE, POLE2, POLG, POLR1A, POLR1B, POLR1C, POLR1D, POLR1F, POLR2A, POLR2B, POLR2G, POLR2H, POLR2L, POLR3A, POLRMT, POMT2, PON2, POP1, POP4, POP7, POR, PPA1, PPAN, PPAT, PPIA, PPIB, PPIG, PPIL1, PPIL2, PPIL4, PPIP5K2, PPM1F, PPM1G, PPP1CC, PPP1R7, PPP1R8, PPP2CB, PPP2R1A, PPP2R2A, PPP6C, PPP6R3, PPWD1, PRAF2, PRDX1, PRDX2, PRDX3, PRDX4, PRDX6, PREB, PREP, PREPL, PRIM1, PRKAA2, PRKAB1, PRKACA, PRKAR2A, PRKCA, PRKCI, PRKCSH, PRKD1, PRKD2, PRKDC, PRMT1, PRMT3, PRMT5, PRP4K, PRPF19, PRPF3, PRPF31, PRPF38A, PRPF38B, PRPF4, PRPF40A, PRPF6, PRPF8, PRPS1, PRPS2, PRPSAP1, PRPSAP2, PRRC2A, PRRC2C, PSAT1, PSMA1, PSMA2, PSMA4, PSMA5, PSMA6, PSMB5, PSMC1, PSMC2, PSMC3, PSMC4, PSMC5, PSMC6, PSMD1, PSMD12, PSMD14, PSMD2, PSMD3, PSMD6, PSMD7, PSMF1, PSMG1, PSMG3, PTBP1, PTBP2, PTCD3, PTDSS1, PTDSS2, PTGES3, PTK7, PTPN11, PTPN2, PUF60, PUM1, PUS1, PUS7, PWP2, PYCR1, PYCR2, PYCR3, PYGB, PYGL, QARS1, QNG1, QTRT2, RAB10, RAB11A, RAB11FIP1, RAB12, RAB13, RAB14, RAB18, RAB1A, RAB1B, RAB21, RAB29, RAB2A, RAB33B, RAB35, RAB3GAP1, RAB3GAP2, RAB4A, RAB5A, RAB5B, RAB5C, RAB6A, RAB7A, RAB8A, RAB9A, RABGGTA, RABL6, RAC1, RACK1, RAD1, RAD21, RAD23B, RAD50, RADX, RAE1, RAF1, RALGAPB, RAN, RANBP2, RANBP9, RANGAP1, RAP1B, RAP2C, RAPGEF6, RAPH1, RARS1, RASA1, RB1, RBBP4, RBBP6, RBBP7, RBBP9, RBFOX2, RBM12, RBM14, RBM15, RBM17, RBM22, RBM25, RBM26, RBM28, RBM34, RBM39, RBMX, RBPJ, RCC1, RCC1L, RCC2, RCN1, RCN2, RDH10, RDH14, RDX, RECQL, REEP4, RELA, RER1, RFC4, RFT1, RHEB, RHOA, RHOG, RHOT2, RIF1, RIPK1, RLIG1, RNASEH2C, RNF14, RNF2, RNH1, RNPEP, RNPS1, RO60, ROMO1, RPA1, RPA2, RPA3, RPAP1, RPF2, RPL10, RPL10A, RPL11, RPL12, RPL13, RPL13A, RPL14, RPL15, RPL17, RPL18, RPL18A, RPL19, RPL21, RPL22, RPL22L1, RPL23, RPL23A, RPL24, RPL26L1, RPL27, RPL27A, RPL28, RPL29, RPL3, RPL30, RPL31, RPL32, RPL34, RPL35, RPL35A, RPL36, RPL36A, RPL37A, RPL38, RPL39, RPL4, RPL5, RPL6, RPL7, RPL7A, RPL7L1, RPL8, RPLP0, RPLP1, RPN1, RPN2, RPP30, RPS10, RPS11, RPS12, RPS13, RPS14, RPS15, RPS15A, RPS16, RPS17, RPS18, RPS19, RPS2, RPS20, RPS23, RPS24, RPS25, RPS26, RPS27, RPS27A, RPS27L, RPS28, RPS3, RPS3A, RPS4X, RPS5, RPS6, RPS6KA3, RPS6KA6, RPS7, RPS8, RPS9, RPSA, RPTOR, RPUSD3, RPUSD4, RRAGA, RRAGC, RRAS2, RRBP1, RRM1, RRM2, RRP12, RRP1B, RRP7A, RRS1, RSL1D1, RSRC1, RSRC2, RTCA, RTCB, RUSF1, RUVBL1, RUVBL2, S100A16, S100A7, S100A8, S100A9, SACK1D, SACM1L, SAE1, SAMHD1, SAMM50, SAP30, SAR1A, SAR1B, SARS1, SART3, SBDS, SBF1, SCAF11, SCAF4, SCAMP1, SCAMP2, SCAMP3, SCAMP4, SCAP, SCCPDH, SCD, SCFD1, SCO1, SDAD1, SDF2L1, SDF4, SDHA, SDHC, SDHD, SEC11A, SEC13, SEC14L1, SEC16A, SEC23A, SEC23B, SEC23IP, SEC24A, SEC24B, SEC24C, SEC24D, SEC31A, SEC61A1, SEC61A2, SEC63, SEH1L, SELENOI, SENP3, SEPTIN11, SEPTIN2, SEPTIN6, SEPTIN7, SEPTIN8, SEPTIN9, SERINC1, SERPINB1, SERPINB3, SERPINH1, SET, SETD3, SETDB1, SF3A1, SF3A2, SF3A3, SF3B1, SF3B2, SF3B3, SFN, SFPQ, SFSWAP, SFXN1, SFXN3, SFXN4, SGPL1, SH3PXD2B, SHMT2, SHPK, SIN3A, SINHCAF, SKIC2, SKIC8, SLC12A2, SLC16A1, SLC19A1, SLC1A3, SLC1A5, SLC20A1, SLC25A1, SLC25A10, SLC25A11, SLC25A13, SLC25A20, SLC25A22, SLC25A3, SLC25A32, SLC25A4, SLC25A5, SLC25A6, SLC27A2, SLC27A4, SLC29A1, SLC2A1, SLC2A8, SLC30A7, SLC30A9, SLC31A1, SLC33A1, SLC35A3, SLC35B1, SLC35B4, SLC35C1, SLC38A1, SLC38A2, SLC39A11, SLC39A14, SLC39A7, SLC3A2, SLC4A7, SLC5A6, SLC6A15, SLC7A1, SLC7A5, SLC7A6, SLC9A6, SLIT2, SLK, SLX9, SMAD5, SMAP1, SMAP2, SMARCA4, SMARCA5, SMARCAD1, SMARCAL1, SMARCC1, SMARCD2, SMARCD3, SMC1A, SMC2, SMC3, SMC4, SMC5, SMCHD1, SMN2, SMU1, SND1, SNRNP200, SNRNP40, SNRNP70, SNRPA1, SNRPB, SNRPD1, SNRPD2, SNRPD3, SNRPE, SNRPF, SNRPG, SNX17, SNX27, SNX3, SNX9, SOAT1, SON, SORD, SORT1, SPAG9, SPCS1, SPCS2, SPCS3, SPEN, SPNS1, SPRYD4, SPRYD7, SPTLC1, SPTLC2, SRBD1, SRCAP, SREK1, SRM, SRP14, SRP19, SRP68, SRP72, SRP9, SRPK1, SRPK2, SRPRB, SRRM1, SRRM2, SRRT, SRSF1, SRSF10, SRSF11, SRSF2, SRSF3, SRSF4, SRSF5, SRSF6, SRSF7, SSB, SSR1, SSR3, SSR4, SSRP1, STAT1, STAT2, STAT3, STAT5B, STAU1, STAU2, STK39, STOML2, STRAP, STT3A, STT3B, STX18, STXBP3, SUB1, SUCLA2, SUCLG1, SUCLG2, SUGT1, SUMO1, SUN2, SUPT16H, SUPT5H, SUPT6H, SUPV3L1, SURF1, SURF4, SYNCRIP, SYNGR2, SYNJ1, SYNJ2, SYNJ2BP, SYP, SYPL1, SYVN1, TACO1, TADA2B, TAF15, TAF2, TAF5, TALDO1, TAMM41, TAOK1, TAOK2, TAP2, TARBP1, TARDBP, TARS1, TARS2, TBC1D15, TBC1D24, TBC1D4, TBC1D9B, TBCB, TBCD, TBCE, TBL2, TBL3, TBPL1, TCAF1, TCERG1, TCF25, TCOF1, TCP1, TDP2, TECR, TES, TEX10, TEX30, TFB1M, TFG, TFIP11, TFRC, TGM1, THADA, THEM6, THOC2, THOC3, THOP1, THRAP3, THUMPD3, TIGAR, TIMELESS, TIMM17A, TIMM17B, TIMM23, TIMM29, TIMM44, TIMM50, TIMMDC1, TIPRL, TK1, TLE1, TM9SF1, TM9SF2, TM9SF3, TM9SF4, TMED10, TMED2, TMED3, TMED4, TMED5, TMED7, TMED9, TMEM11, TMEM115, TMEM126A, TMEM131, TMEM135, TMEM138, TMEM161A, TMEM164, TMEM167A, TMEM177, TMEM192, TMEM205, TMEM223, TMEM263, TMEM33, TMEM38B, TMEM43, TMEM70, TMEM87B, TMEM97, TMPO, TMT1A, TMTC3, TMX2, TNPO1, TNPO3, TOMM20, TOMM22, TOMM40, TOP1, TOP2B, TOR1A, TOR1AIP2, TP53, TP53I11, TP53RK, TPP1, TPP2, TPT1, TRA2A, TRA2B, TRABD, TRAFD1, TRAM1, TRAP1, TRAPPC11, TRAPPC13, TRAPPC8, TRIM25, TRIM26, TRIM28, TRIP12, TRIP13, TRIP6, TRMT1, TRMT10C, TRMT11, TRMT5, TRMT6, TRMT61A, TRNT1, TSFM, TSLIG3B, TSN, TSPO, TSR1, TTC27, TTC28, TTF2, TTL, TTLL12, TUBA1B, TUBA1C, TUBB, TUBB2A, TUBB2B, TUBB4B, TUBB6, TUBG1, TUBGCP2, TUBGCP5, TUFM, TVP23C, TWF1, TWF2, TXN, TXN2, TXNDC17, TXNDC5, TXNL1, TYMS, TYW3, U2AF1, U2AF2, U2SURP, UAP1, UBA1, UBA2, UBA3, UBA5, UBA6, UBAC2, UBE2D1, UBE2D3, UBE2E1, UBE2E2, UBE2E3, UBE2L5, UBE2M, UBE2N, UBE2O, UBE2V1, UBE2V2, UBE3A, UBE3C, UBIAD1, UBLCP1, UBR2, UBR4, UBR5, UBTF, UCHL1, UCHL3, UCHL5, UCK2, UCKL1, UGDH, UGGT1, UGP2, UHRF1, UMPS, UNC13B, UPF1, UQCC3, UQCC5, UQCR10, UQCR11, UQCRC1, UQCRC2, UQCRFS1, UQCRQ, USO1, USP1, USP10, USP11, USP12, USP14, USP15, USP16, USP19, USP2, USP20, USP21, USP22, USP24, USP25, USP28, USP29, USP3, USP31, USP32, USP33, USP34, USP35, USP36, USP37, USP38, USP39, USP4, USP40, USP42, USP45, USP46, USP47, USP48, USP5, USP7, USP8, USP9X, USP9Y, UTP15, UTP4, VAMP7, VAPB, VARS1, VASP, VBP1, VCP, VCPIP1, VDAC1, VDAC2, VDAC3, VIM, VIRMA, VKORC1, VKORC1L1, VMP1, VPS11, VPS13A, VPS13C, VPS13D, VPS16, VPS18, VPS26A, VPS26B, VPS26C, VPS29, VPS33A, VPS33B, VPS36, VPS51, VPS8, WARS1, WASHC5, WDCP, WDFY1, WDHD1, WDR1, WDR11, WDR18, WDR3, WDR33, WDR36, WDR41, WDR44, WDR47, WDR48, WDR5, WDR59, WDR6, WDR62, WDR70, WDR75, WDR77, WDR82, WDR89, WFS1, WIPI2, WLS, WNK1, WRAP53, WRAP73, WRNIP1, XPNPEP3, XPO1, XPO5, XPO6, XPO7, XPOT, XRCC1, XRCC5, XRCC6, XRN2, XYLB, YARS1, YBX1, YBX3, YES1, YIF1A, YIF1B, YIPF3, YIPF5, YIPF6, YJU2, YKT6, YOD1, YTHDC2, YTHDF1, YTHDF2, YWHAB, YWHAE, YWHAH, YWHAQ, YWHAZ, YY1, ZC3H13, ZC3H15, ZC3H18, ZC3H7A, ZC3HAV1, ZC3HAV1L, ZC3HC1, ZDHHC17, ZFR, ZFYVE16, ZFYVE21, ZG16B, ZMPSTE24, ZMYM2, ZMYM3, ZMYM4, ZNF207, ZNF451, ZNF598, ZNF622, ZNF638, ZNF768, ZRANB1, ZRANB2, ZW10, ZWILCH
